Source: Rummagene, which extracts columns of genes from supplementary tables. Genes are given as human symbols even where the study used another organism, and not in the table's order.

Genes (7): F5, F2, ATP5PF, F9, F3, F7, F8
Column: elife-77628.nxml--ID
Caption: remains essentially constant at higher frequencies over the entire tested frequency range (Figure 5B; **Table 3**)  Raw data for the behavioural audiogram of ultrasound response in nine female C. gorgonensis.NaN denotes that no response was shown to a particular stimulus. Mean and standard deviation calculated ignoring missing data (NaN) for each frequency in the lower rows of the table. All values in dB SPLF1F2F3F4F5F6F7F8F9MeanSTD

Paper: PMC9519150
